Source: Rummagene, which extracts columns of genes from supplementary tables. Genes are given as human symbols even where the study used another organism, and not in the table's order.

Genes (649): FOXP1, SNX29, PTK2B, GPBP1, MYEOV, RAB11B, SMPD2, KAT6A, IL16, RBM39, ARID3B, IRF4, MTA1, EXOSC6, PAX8, KLF11, ARHGAP21, PTGS2, SORBS3, RIMBP2, BLNK, PPM1A, BRD4, AURKC, JARID2, KIF9, LRRFIP1, MEF2A, MMP19, ZFP36, GRB10, TRIM28, CAND1, NHSL1, DGKD, TNIP2, HDAC7, CDK9, CD48, FLT1, IRF5, LANCL2, NDFIP2, CDX1, CLCN4, PMAIP1, MECR, HMGA1, ZNF180, H3-3A, AOC3, PYHIN1, VAT1, MYO1C, PHLDB2, FAABTP, PPT1, DOCK10, PAQR8, MB21D2, NT5E, MAP2K3, RAB28, PROS1, TAOK1, NUDT6, PTOV1, DOCK4, ALDH5A1, ATP2A3, KAT2B, SQLE, KCNMB1, ABI1, EBF1, RCN1, RAB5C, POU2F2, PPP1R9B, MAPK8IP3, ABRAXAS1, MAP1S, EPS15, DLG2, CTCF, KMT2E, SAFB, BANP, N4BP3, PIK3AP1, SIN3B, TRIM38, SMARCA4, TOP6BL, RCN3, HOXA3, ZBTB45, CLDN5, PTPRJ, CD22, ZBTB38, RHOB, PCSK5, RAPGEF2, ZNF559, MAGED2, NFKB2, PRLH, SKAP2, LPP, MEF2D, NRF1, TMEM231, IRF8, CRISPLD2, BIRC2, SQOR, NR4A1, DTD2, MBD2, RASSF6, NEURL1B, GNG11, ASPH, CHAMP1, DEDD, LMO2, ALDH3A2, ICAM1, ITM2C, KIT, WDFY2, PCNX3, GSTA4, CYRIA, PITX1, MBD1, ARID5B, RXRB, SOX12, KLF16, GSPT1, TDP2, ZNF503, IKZF1, SAV1, CDC5L, NLK, CD200, GMPPB, CD81, BIRC3, B3GNT5, NOTCH1, GSN, MIDN, EEF1AKMT1, NAT14, CBX4, PLEKHG1, HCLS1, PKP4, MARCKS, PRKCA, GUCY1B1, TSPAN13, CAMK1, CEP63, ZNF101, FOSL2, TGFB1, MSH2, GPLD1, ZNF320, MYH9, ARAP1, PIK3C3, SLC39A14, IRS2, ACTN1, TRIP10, CCNK, SMARCE1, CLN5, RRAGC, ZFAT, ZNF831, TYK2, CSGALNACT1, PAM16, CAMKK2, ELP4, SMAD2, S100A10, MOB3B, ZMIZ2, STK38, PLAUR, TRIM22, KIAA0040, GRK2, TCF4, NCOA5, SREBF1, TANC1, PROSER2, RIOK1, SAFB2, HTT, TCF12, THBD, UHRF1, OXTR, FLNA, NIBAN2, PI4KB, SMC2, THRAP3, SUV39H1, STX7, SCML1, NEIL1, CYB561A3, NFYB, SYK, LYPD6B, SLAMF6, ZFP82, ETS2, TOR3A, SUZ12, RBPMS, RELB, NFYA, ARFIP2, HDAC1, ZNF107, ADORA2B, PGAP2, SMARCD1, SH3GL1, VPS37B, ARHGAP32, ICOSLG, SMARCD2, SMPD1, KRIT1, SLCO3A1, NUDCD1, SPTBN1, PIM1, ELL2, MAP2K1, UST, AKT1S1, AKAP12, CD40, PARVB, ZFP36L1, VWF, ADGRG5, ZNF215, HDAC4, SLC2A13, AKR1C3, GTF2F1, ZC3H12A, TIFA, ATP6V0C, NELFA, ATP2C1, FOXP4, RHOF, THRB, DIDO1, HMGB1, SH2D3C, ARHGAP10, NUP153, CHLSN, ITPK1, SUPT6H, PDLIM1, MMP14, ARHGAP15, ZYX, PKIG, CADM1, PTK2, MICAL1, KDM3B, ABTB2, CLN3, TBC1D9, AHRR, RHEX, MKKS, NLGN4X, MET, CHD3, SMARCA2, RASSF1, HECA, ITGA5, RAD21, FUT8, IER2, RRAGD, PAG1, CABLES1, RETREG1, GHDC, SIN3A, SOCS3, IL10RB, BHLHE40, SMPD4, MEN1, DNM2, SH3PXD2B, PCGF2, RFLNB, GRK6, LTBP1, WDTC1, RASA2, TNFRSF8, FAS, MLLT6, IL17RB, PRRC2A, MSC, ING4, SIRT1, MED9, MTF1, HNMT, DEPDC1, RALBP1, ZNF91, ARHGDIA, MECP2, MLLT1, COL9A2, ZCCHC7, TRAF1, EML6, GTPBP1, NFIA, TIPARP, ZNF672, ECE1, ATF1, RELA, MRI1, SYTL2, PKN1, RGL2, CHST15, TBC1D5, CD34, MDC1, BTBD3, PACSIN1, CREB3L2, CTNNA1, SNX22, CSNK1G3, DNAJA3, SPAST, NT5DC2, SH3BP5, ERG, NFKBIA, ZNF212, LRIF1, GMIP, PGBD2, RIPK2, CASK, CLIP2, SBNO2, MACF1, ZSCAN25, ID1, ZNF324, PXDNL, PIGK, JMJD1C, ZMIZ1, IGF1R, SPOP, ADGRL1, CREBBP, ACAP2, MYCT1, FOSB, IL7, NFKBIB, SMARCC2, RBP7, RAB8A, PIK3R3, ZNF292, CALCOCO1, ZNHIT1, CBL, TRIM9, JCHAIN, BCL2, AIM2, FYB1, IER3, HDHD2, PHF19, TNIK, CTNND1, ZNF804A, ZMYND11, EZH2, ACOT4, LDLR, ZFR, PRTFDC1, ASCC2, CARM1, THAP12, ZDHHC8, PLAGL1, NFATC1, KDM3A, FLRT2, BAZ1B, MED14, PPP1R16B, ZBTB21, OMA1, ZNF766, HGS, HCFC1, ZNF117, FCRL2, AGPAT1, TANK, BATF, HIRA, MOB3A, MSN, ADIPOR1, CD72, TBC1D9B, ZNF227, RIC8B, GPR63, CXCL2, GIN1, JUN, SOCS1, CAPN15, TRIAP1, STK24, HELZ, PDGFD, SPHK2, APPL1, HLA-DOA, E2F2, KCTD12, PSD3, PHF12, GATAD2A, RING1, TOP2B, PRDX3, PLEKHM2, TBC1D7, MED26, ANK2, ZBTB35, CD80, AEN, FOXN3, HHEX, QNG1, FBRSL1, CKLF, KLHL14, TET2, MICAL3, MINK1, PMF1, BCL3, CRTC2, SLC25A17, POP5, LAGE3, FASTKD1, INPP5F, PRMT2IP, WDR89, TBC1D10A, ARL2BP, RHOG, BAZ2A, NMB, ANKRD33B, TFPT, SP1, TENT5C, EGR1, PFN2, KDM6B, LGMN, EEPD1, KANK1, SETD1B, FAM89A, ZNF569, MTF2, MYO9B, SGPP2, ENAH, TTLL3, AIMP1, TBC1D8, SUDS3, MBD3, NIF3L1, TSC2, RUNX3, RINT1, AKIRIN2, PEAR1, EP300, IFT57, CD74, CD36, JUND, PLEKHM1, MAML3, DBNL, RABGEF1, RANGAP1, CTSE, MNS1, CMC1, NIN, SETD7, TGIF2, PLXNA3, MDFIC, SULT1A1, PCBP1, BCL6, ASB13, GHRL, NAA16, GPM6A, RBL2, ZFP64, MTARC2, RNF130, CMTM8, APH1B, C5orf63, ZBTB44, SPICE1, PAK1, GTF2IRD1, PQBP1, GNB2, S1PR2, GPHN, PLEKHA5, EZH1, CGGBP1, PATL1, STK38L, CHMP5, FCRL3, RBM14, PITPNC1, PSIP1, RAB33A, RNFT1, ZNF148, NFRKB, FOS, IL10RA, LRP6, EPHA3, FNTA, ARL1, KMO, CHD1, TMF1, FASN, CCR10, RAD17, PTGS1, TRIM24, SCARF1, CHD4, ACOT9, SPARC, CREBZF, MAML1, PCYOX1, SUPT5H, ZNF592, STS, PDE2A, CXXC5, TRRAP, NSD1, CCND3, ZNF24, POT1, DAP3, FZD3, RELL1, RPS6KA5, ST3GAL6, ALDH3A1, C3orf52, PTPRE, CDK12, SYNGR3, FKBP1A, ATM, MLXIP, CEP15, FBXO8, MGST2, KDM5A, CTBP2, TNFAIP2, SPATS2L, IKBKE, STAMBPL1, RIDA, TGIF1, ZFAND5, FH, FDXR, MAP3K11, ZNF317, ZEB2, EMSY
Column: MSB-15-e8339-s015.xlsx-13_4_CLL-specific_GREN-Unnamed_1
Caption: combined with the B‐cell GRN to derive a “gene regulatory enhancer containing network” (GREN; **[Link]**)  Dataet EV13  Click here for additional data file

Genes (69): SMARCD3, SUZ12, KDM5A, KDM3A, UHRF1, KAT6A, CREBBP, MTA1, TET2, HDAC1, HDAC8, SMARCA4, KMT2E, SIN3A, ASXL1, MECP2, CHD4, BRD4, HDAC4, MBD3, SIN3B, KAT2A, SETD7, ASXL2, MBD2, SMARCA5, MTF2, SMYD2, SIRT1, HDAC5, SETD1A, MEN1, HCFC1, KDM4B, SUV39H1, PHF19, CHD3, JARID2, TRIM28, TRRAP, CBX3, PHF12, BAZ2A, HDAC7, SMARCC2, CHD5, CHD1, CARM1, JMJD1C, KDM5C, MBD1, KDM6B, SMARCD2, EP300, IKZF1, BRD7, KDM3B, EZH2, SMARCD1, SMARCA2, TRIM24, EZH1, KDM5B, SETD1B, TET1, PCGF6, AEBP2, KAT2B, SMARCE1
Column: MSB-15-e8339-s015.xlsx-13_5_Deregulated_genes-Unnamed_1
Caption: combined with the B‐cell GRN to derive a “gene regulatory enhancer containing network” (GREN; **[Link]**)  Dataet EV13  Click here for additional data file

Genes (35): SP1, TCF12, EGR1, ETV4, FOXN3, ELF4, NFYA, EBF1, RUNX2, RELB, MEF2D, NFATC1, JUN, RUNX3, ERG, RELA, KLF3, IRF8, NFYB, CTCF, NFKB2, FOS, NRF1, FOXP1, KLF11, FOSL1, MEF2A, JUND, IRF4, LEF1, SPI1, TCF4, FOSL2, ETS2, KLF16
Column: MSB-15-e8339-s015.xlsx-13_5_Deregulated_genes-Unnamed_2
Caption: combined with the B‐cell GRN to derive a “gene regulatory enhancer containing network” (GREN; **[Link]**)  Dataet EV13  Click here for additional data file

Genes (599): PQBP1, TOP6BL, OXTR, TRAF1, MAP1S, MRI1, GPLD1, CD36, ATP2A3, MSN, ALDH5A1, RAD17, SLC25A17, KCNMB1, PPT1, CAND1, RAD21, PITPNC1, SPTBN1, TAOK1, SAFB2, PPM1A, PTGS2, NHSL1, EMSY, SH3PXD2B, PSIP1, S1PR2, MSC, SMPD2, ZNF559, MMP14, CMTM8, EXOSC6, ARID5B, NLGN4X, CLIP2, RPS6KA5, PPP1R9B, ZBTB44, MET, PROSER2, LRRFIP1, BTBD3, EPS15, PDGFD, RELA, CXXC5, SYTL2, CTNND1, RRAGD, CD81, SUDS3, RASA2, CHMP5, TIPARP, E2F2, GTPBP1, MYO9B, GATAD2A, NR4A1, ASCC2, SCML1, KCTD12, PKN1, WDR89, HMGB1, BATF, CBX4, CCR10, TBC1D9, SNX22, ZYX, TBC1D8, CGGBP1, APPL1, COL9A2, PRTFDC1, SQOR, MAML1, IFT57, KIAA0040, GIN1, ZNF227, CD34, PYHIN1, NFIA, NFKBIB, PEAR1, TRIM38, RIDA, AKAP12, GPHN, ADORA2B, EBF1, GSTA4, SIN3A, SMARCA2, SYK, ABTB2, RINT1, TGIF1, PLEKHM1, IL16, TIFA, PTOV1, RHOF, S100A10, POP5, FUT8, BCL2, RAPGEF2, ZBTB35, MAGED2, CD74, VAT1, ALDH3A1, SPATS2L, BIRC3, ACOT4, GNG11, PLEKHA5, RIOK1, NFKB2, EPHA3, SKAP2, RBPMS, RCN3, PLEKHM2, CRISPLD2, PI4KB, HECA, RBM39, ZMYND11, RBL2, ZNF324, RAB8A, ZNHIT1, FLNA, C3orf52, TNIP2, HTT, RING1, TOR3A, SMPD4, STAMBPL1, ZNF212, NUP153, MED9, FBRSL1, MED26, CTSE, PCGF2, AKR1C3, INPP5F, MKKS, ZC3H12A, KIF9, LANCL2, IL17RB, ADGRL1, PIK3AP1, TRIM9, BANP, ARHGDIA, PLXNA3, MTF1, DOCK10, H3-3A, GSN, DNM2, ZNF503, MEF2A, PDLIM1, NLK, GNB2, TNIK, DIDO1, BCL6, NFYB, SLC39A14, TDP2, SUPT5H, MAML3, GHDC, FH, ZNF91, TRIP10, IKZF1, ZNF101, SULT1A1, BIRC2, HOXA3, AEN, PATL1, MDC1, TNFAIP2, SNX29, LTBP1, NEURL1B, PIK3C3, PKIG, MGST2, SMPD1, PMAIP1, GSPT1, CD72, NUDCD1, ZNF107, MAP2K3, KIT, HLA-DOA, FAS, RIC8B, RALBP1, PTGS1, ADIPOR1, PCNX3, RFLNB, ZNF320, SBNO2, SOCS3, ICAM1, NIN, SH2D3C, MYH9, CEP15, ZFP64, CYRIA, ENAH, ANKRD33B, PACSIN1, NIBAN2, LMO2, MYO1C, THAP12, MYEOV, MACF1, RELL1, FOXP4, POT1, HCLS1, ZMIZ2, SMARCE1, CAPN15, PGBD2, FNTA, AOC3, THBD, ARHGAP21, SAFB, PRDX3, SOCS1, CSNK1G3, HMGA1, CABLES1, ARL2BP, CHAMP1, SLCO3A1, DOCK4, CTNNA1, GTF2F1, MICAL1, ZNF215, TMF1, CAMKK2, VPS37B, RAB11B, TANK, HIRA, TENT5C, TRIM28, ICOSLG, CADM1, HELZ, CBL, AHRR, CYB561A3, PAK1, FOXP1, TGFB1, PDE2A, NT5E, PRLH, ARHGAP32, LPP, MNS1, AIM2, ZNF804A, CLCN4, BLNK, STK38, RETREG1, FBXO8, FYB1, WDFY2, NAA16, IL10RA, ZBTB21, GUCY1B1, MBD3, ZSCAN25, LGMN, CRTC2, RBM14, HNMT, GMPPB, MLLT6, CTBP2, NEIL1, MIDN, ERG, POU2F2, PAQR8, FAM89A, TOP2B, DLG2, SMAD2, DBNL, MAP3K11, ZCCHC7, PTPRJ, FDXR, STX7, NFATC1, RRAGC, PLEKHG1, RASSF1, SQLE, PTK2B, CREB3L2, ANK2, ZNF766, RHEX, ZNF592, ARFIP2, RNF130, GTF2IRD1, PCYOX1, RABGEF1, FLT1, PFN2, BCL3, ING4, ZFAND5, SPAST, ZNF831, RAB33A, MLLT1, MDFIC, C5orf63, IGF1R, TSC2, ATM, GRB10, GPM6A, ITPK1, GRK6, NCOA5, PRKCA, PAX8, ZNF148, DTD2, NFRKB, NUDT6, CDX1, EEF1AKMT1, ACTN1, DNAJA3, DEDD, IRF4, RXRB, ATP6V0C, APH1B, PGAP2, ALDH3A2, PKP4, PIK3R3, ZBTB45, FCRL3, NFKBIA, PXDNL, CD80, SLAMF6, ETS2, KRIT1, ZNF180, MBD1, IKBKE, CLN5, THRB, TBC1D7, CLDN5, HDHD2, ECE1, MOB3A, ATF1, CDK9, ZNF24, PPP1R16B, ZNF317, CD40, JCHAIN, MLXIP, AKIRIN2, IER2, SMC2, STK24, DAP3, TANC1, SH3BP5, CKLF, PSD3, RCN1, TRRAP, PRMT2IP, STK38L, B3GNT5, ARL1, GRK2, FLRT2, IL7, IL10RB, MTARC2, GPBP1, SUPT6H, CEP63, TMEM231, RAB5C, CDC5L, LDLR, FAABTP, ZFAT, ARAP1, PMF1, N4BP3, SCARF1, MAPK8IP3, DGKD, CD200, ZFP82, NMB, LYPD6B, THRAP3, ABRAXAS1, RHOG, ZEB2, HDAC7, FOSB, RNFT1, SGPP2, RIPK2, ACOT9, LRIF1, EGR1, TFPT, HHEX, CHLSN, ASB13, CDK12, ZFP36, EEPD1, KDM5A, SLC2A13, PCSK5, PLAGL1, NIF3L1, ITM2C, MAP2K1, ZFR, CSGALNACT1, STS, ABI1, UST, PAG1, SMARCD1, PITX1, ATP2C1, TNFRSF8, TBC1D10A, SYNGR3, AURKC, OMA1, NSD1, PTPRE, ZNF569, RANGAP1, ITGA5, ZMIZ1, NELFA, PAM16, TTLL3, SAV1, RGL2, CALCOCO1, TSPAN13, SH3GL1, FZD3, ID1, MARCKS, BHLHE40, CCNK, KANK1, ELL2, SOX12, PRRC2A, NDFIP2, ZBTB38, PTK2, DEPDC1, LAGE3, TGIF2, MECR, CMC1, RAB28, FCRL2, JUN, TET2, ZNF292, SPOP, CLN3, CHST15, LRP6, FASN, KDM6B, FASTKD1, PIM1, SPHK2, ZNF672, NT5DC2, QNG1, WDTC1, CAMK1, ZNF117, VWF, CD48, GPR63, PROS1, MOB3B, NAT14, RHOB, CASK, IRS2, ELP4, FKBP1A, NFYA, ASPH, PHLDB2, RASSF6, TYK2, CXCL2, MMP19, PARVB, IER3, MSH2, ARID3B, GHRL, TBC1D5, HGS, SPARC, KLHL14, BAZ1B, TCF4, MB21D2, EML6, GMIP, AGPAT1, MED14, AIMP1, SREBF1, PLAUR, CD22, PCBP1, ZFP36L1, ZDHHC8, CREBZF, ADGRG5, MICAL3, CCND3, ST3GAL6, RBP7, TRIM22, ARHGAP15, MYCT1, MINK1, IRF5, NOTCH1, SPICE1, AKT1S1, RIMBP2, ARHGAP10, TRIAP1, SORBS3, KMO, PIGK, NRF1, ACAP2, SETD7, TBC1D9B
Column: MSB-15-e8339-s015.xlsx-13_5_Deregulated_genes-Unnamed_3
Caption: combined with the B‐cell GRN to derive a “gene regulatory enhancer containing network” (GREN; **[Link]**)  Dataet EV13  Click here for additional data file

Genes (9): CREB1, NFYA, FOSL2, NRF1, EBF1, NFYB, FOSL1, JUND, JUN
Column: MSB-15-e8339-s015.xlsx-13_5_Deregulated_genes-Unnamed_4
Caption: combined with the B‐cell GRN to derive a “gene regulatory enhancer containing network” (GREN; **[Link]**)  Dataet EV13  Click here for additional data file

Genes (790): MCC, RGMB, CCR7, PCDH1, IGBP1, NLGN4X, GLRA3, FMOD, OR2G6, INF2, VIPR2, FAM174B, AVPR1A, CRABP2, PTPRK, TRPV5, PNPLA5, DMD, LRRC7, MAP2, ATRNL1, S100A12, RBBP7, CMC1, PRLR, MYCT1, KREMEN2, RIMBP2, BFSP2, MARCO, PSD2, RAPGEF1, CACNA2D2, GFRA1, OR2T3, ZXDB, MGAT3, SNCA, SYTL4, TESPA1, FOCAD, HS3ST1, MAGED2, CTDSPL, C5orf47, PHACTR1, IGFBP2, EVC2, NR4A1, PPP1R9A, RETN, CLCF1, MYF6, SNCB, ITGA2, ZNF503, NOC2L, MCAM, TBL3, ZNF275, RADX, GLI3, ROBO1, FRMD6, TCL1A, RBMS3, THBD, GRIK3, RAD21, ANK3, NRP1, DAB2, CXCL2, KRT73, LILRA4, SPATA18, DOCK1, CMPK2, FGF9, MEIS1, CDC20B, SNTG2, TSPAN15, TSC2, PHGDH, IL17RA, SPR, P2RY12, CEACAM8, CD109, GNAQ, LRRC20, SEMA7A, GALNTL6, PYDC2, ZNF598, CLEC11A, HHIPL1, SH3BGRL2, ZNF697, ZCCHC18, DSC2, SDC2, ATP10A, PTPRQ, BMAL1, CST3, CHIC1, SVIL, ALDH1A1, LRP12, EXTL2, CD34, CDX1, ASPH, RAG1, PPBP, DMRT2, ULBP2, NPY5R, CORO1B, HOXA9, EMP1, CDC42, SRI, GABRB2, TMEM218, DAPK1, CTBP2, AGRN, LRRC4C, CACNA1A, TMEM51, PML, OR2W3, CDCA7, MTAP, SUSD4, SIGMAR1, HPGD, JAM2, CNTLN, ATP8A2, EPHA3, NOSTRIN, ZMAT1, ARSD, FANCF, SLC26A7, PCLO, SHB, TMEM52B, GPR63, TACR1, CXCL3, LGR5, SMAD6, LCN15, IRS2, MARCHF1, PPP1R9B, SYT4, JAG1, ADAM29, LAMB3, PPARG, IFNAR2, OGDHL, RBM15B, AIP, DRC11, SLC6A15, EDA2R, TMEM45B, LIMCH1, TCEAL8, ALDH1B1, ABLIM2, RCN1, WWC2, KRT72, NEURL1B, MATN1, DSEL, SERPINA1, NNMT, LRP2, MMRN1, CSGALNACT1, LCN10, HOXC5, MN1, MYNN, FICD, SIPA1L2, TSPAN6, KCNJ3, E2F2, ITGB8, SYN3, GPC4, GRB10, CD36, ANKRD50, SDC3, SLC8A3, GEM, SLC2A6, NAALADL2, POTEG, TCTN1, CEACAM3, GSTP1, KCNMB1, NR3C2, CCSER1, ABTB3, SATB1, SDK1, DDIT4L, MBOAT1, UBE2U, CRIM1, CALCB, FSTL4, CNTFR, MECR, MLLT3, DKK1, SCN9A, SMYD2, RNF180, OAF, NOTCH1, EREG, CCNB3, WNT7A, CCDC102B, TAMALIN, ADRA2A, GAS7, ARRDC4, DCLK2, CD209, FAM110B, GLYATL2, SPON1, ARAP3, MSL3, CD300E, ARSI, PMAIP1, ASB12, EPB41L4B, PCDHGA2, TMCC2, CALN1, HTR1F, NLGN4Y, ARMCX2, ARHGEF5, SOX11, MME, AGTR1, NRG1, S1PR3, MYO1B, LILRA3, SHROOM4, PLCH1, RNF217, OLIG1, ADAM12, PLXDC2, PF4, OLR1, IFTAP, LPCAT2, GRIN2A, DOCK4, KCNJ11, TRAK1, TTK, DACH2, COL6A3, CDS1, ZNF75D, SYCP2, EDA, RNF144A, MAP3K4, TSPAN9, PPP2R3A, SH3RF3, PRPS2, PTPRT, KLK14, ITPKB, TP53AIP1, C3orf18, TSPYL2, SMC2, VWDE, ALDH1A2, CD276, GJA1, MMP25, SCN2A, CCL7, PPM1L, ADAMTSL3, GJD4, MPPED2, LRRC3, DNAJC6, HTR3A, PCDHGA1, KCNA1, SLC38A11, KCNMA1, PLXNA2, PDZK1IP1, NUDT12, TMEM144, MET, CREB5, TTC23L, CAMK2N1, ARHGAP32, CRMP1, CALCOCO1, GPR173, DEFA3, KCNA5, CADPS, TLCD5, BACE2, CHST13, MSRB1, DYTN, UNC13C, FAM217B, ADCY1, ITGA3, HMCN1, TENM4, NUP62, DIPK1B, VEPH1, BEND2, BDKRB2, SLC1A3, STOX2, HOXA5, TRIM58, ZNF22, PKIB, EPB41L3, THRB, ENKUR, GAS2L3, FAT1, SORCS3, TCEAL1, NAV2, PDE3A, EDAR, CDIN1, NCAM1, ZNF462, SCG2, ARHGAP21, KIT, ZNF385D, DYSF, LILRA6, ANGPT1, CYTH1, DACH1, LRRCC1, GPHN, RABL6, EBF1, SYNM, RAB40A, PXDN, CHM, HGF, AKT1S1, MID1, SOX5, UGGT2, DOCK3, ZBTB16, MB21D2, PIK3C3, ARHGAP42, TRIM7, VWF, NUDT7, TEAD1, ULBP3, DGKI, RASGRF1, ZSCAN23, NPBWR2, WWTR1, PTPRU, CAMK2A, CABLES1, VSIG8, PRLH, NEIL1, ZNF277, ZFHX2, LYL1, TNS1, MACC1, CDC50B, PMP22, ZNF32, VSIG4, IER5, ENOX2, CLNK, JAM3, GLIS3, NPY1R, CD40, UGT2B15, NTHL1, ZDHHC13, ST3GAL6, CACNA1E, TAL1, PTPN21, FHL2, TSHZ2, RP1L1, NELL2, DLG2, SF3A2, SHANK2, EVC, RAPGEF4, PLXNA4, DUSP26, PLA2G4A, BTBD3, PIK3R2, RNF152, SPIN3, HOXA3, P2RY14, HK3, TBC1D17, SH3BGRL, CALCRL, FLRT2, RGS18, PKP4, HHIP, CLN5, HSD17B4, ADCY2, DOCK5, POLR1G, PTPRO, GPRC5B, CLEC4M, PLRG1, SDR16C5, PLA2G7, GASK1B, CXCL14, SLC7A11, VCAN, PRTFDC1, ANTXR1, THEM6, GNAO1, ESRRB, PIR, RSAD2, LZTS2, CACHD1, TCEAL3, LINGO2, CNTNAP2, NT5E, AFAP1, KLHL14, PDE4B, ICA1, LHFPL1, ZMIZ1, FRMD4A, CISH, DAD1, HBB, SH3PXD2B, LRATD2, TFPI2, AQP9, NFIX, GDA, PLK2, CLVS1, SOX7, TAFA2, PID1, PCK1, TMEM178B, HLX, CPVL, CD163, LRRN1, THNSL1, IQCJ-SCHIP1, WFS1, ANK2, PAM, PTPRE, LIN7A, MPHOSPH6, PTOV1, TNR, VWA5A, TCF4, CACNA1I, PRRG3, ADD2, MFAP3L, ABCF1, CDK20, LPL, MTARC1, NRG3, STMN4, LCA5, HCK, EYA2, TRPS1, HTR7, INHBB, SYT1, SCIN, SH3BP5, HEY1, FCN1, SMOC2, CD300LB, UACA, AFF2, SH3TC2, TNNI3K, DLGAP1, TRPC5OS, PIN4, ARL14, TCL1B, EQTN, TRO, RAB3A, SPPL2B, PRUNE2, SPEF2, FOXF1, G0S2, PSD3, RASSF8, VEGFA, FZD8, FOSB, C1orf115, ZXDC, CLEC7A, PKMYT1, GNG11, PLEKHA6, GSG1L, CALR, SAMD14, LIPC, KALRN, TMEM260, TMPRSS15, PPM1N, PTCHD1, GADD45G, CCL20, OR2A7, DUSP23, PTTG1, ABLIM3, FLRT3, ARHGAP10, CPXM2, KLHL32, SSTR3, RASSF1, ST6GALNAC3, TAF7, GLCE, NCOA5, AK5, KCND3, ADARB2, NSMCE1, CABP4, KCTD1, MCTP1, MSC, ZBTB33, PIGK, SLC8A1, FBLN2, PRR16, NFIL3, SOX9, FSTL5, UGT2B17, GRIN2B, PKIA, GCNT4, CD300LF, MTX2, SPACA3, TMPRSS11E, PPP1R16B, PTX3, POU4F1, PLEKHJ1, AKR1E2, RPGR, SLITRK4, SEMA5A, RHOBTB1, FHIP1A, ADAM23, PRKD1, PDE4D, MYT1, PNOC, BCAN, NFIA, SMOX, NOG, VCF2, EPB41L2, SEZ6L, BTF3, PXDC1, MTARC2, MAPK10, ASTN2, CRPPA, WASF3, KLK2, PCMTD2, SMIM10, TUSC1, NDN, CES1, SHROOM3, SAMD5, SERPINB2, CTIF, HRH2, PTGS2, STARD8, VASH1, PLXNC1, PTPRJ, CD93, PAG1, ACP6, EPHB2, CERS3, TSHZ3, PARD3, TRIO, DCSTAMP, CSF3R, WDFY3, HYAL4, MOBP, ARHGEF35, RASSF6, CYP4F3, PRKAA2, NCKAP5, CXCL5, S100A9, FRAS1, SYNGR3, PF4V1, RTN2, ACY3, SH3TC1, LILRA5, NRXN2, KCTD12, USH2A, ZNF618, NLRP14, TNFRSF12A, ABCC8, HNMT, KEL, LILRB3, CCDC85A, C19orf81, APP, IRF4, ZFP62, TMA16, SHISA2, SORBS2, PTGER3, PRKG1, DMRTA1, CORO2B, DEPDC1, AKR1C3, CDH6, TNIK, CADM1, TNFSF8, ARHGEF1, SLCO3A1, CEP112, P2RY13, TRPC6, EPHB1, CXCL1, KRT1, ETS2, GRM4, PBK, PARM1, ITPRIP, FBN2, IRF8, DST, PMEPA1, RAB9B, PLEKHA5, CD24, ADAMTS17, SH2D1B, PTN, CCDC149, CLEC5A, MAGI3, PCSK5, FAT4, SFXN3, MAP3K7, KCTD16, SPESP1, AMOTL1, TRPV6, MIPOL1, OR2T2, EFHC2, MORC1, CLDN7, TNFRSF21, SPATA6, MT1F, DEFA4, SCN3A, RAVER2, HMGN5, HEMK1, ZNF215, MAML3, PCDHB15, CFAP107, AKR1C1, ZNF662, CLEC4G, ATF4, ITGA4, IGF1R, PHLDA3, MROH9, OR2T10, SCML1
Column: MSB-15-e8339-s015.xlsx-13_5_Deregulated_genes-Unnamed_5
Caption: combined with the B‐cell GRN to derive a “gene regulatory enhancer containing network” (GREN; **[Link]**)  Dataet EV13  Click here for additional data file

Genes (34): SATB1, NR4A3, ATG2A, INTS7, PAPSS1, PFN2, SNX9, RABL3, RASGEF1B, AGAP3, LANCL2, ABTB2, SPRED2, L3MBTL3, CRTC3, ESR2, MAP4K2, FAM216A, CABLES1, SLC35D2, DUSP5, TRIP10, POLR1H, EPC2, ZMYND11, DAXX, CTLA4, CYTH3, CBX6, ZFAT, ARHGAP20, GPLD1, HMGXB4, CD81
Column: MSB-15-e8339-s015.xlsx-13_5_Deregulated_genes-Unnamed_6
Caption: combined with the B‐cell GRN to derive a “gene regulatory enhancer containing network” (GREN; **[Link]**)  Dataet EV13  Click here for additional data file

Genes (120): NEIL1, NUDT6, GSTA4, DOCK4, MAP2, BTD, ZNRF1, EDA2R, NSMF, LGMN, FKBP1B, TRO, PTTG1, DNAH1, ITGA3, MAGI3, CTIF, KCTD16, WNT9A, MTSS2, CERCAM, FADS3, PHLPP1, MYO1C, FNDC3B, PRXL2A, GRHL1, PRKACB, PLXNC1, LIMA1, LRRC20, IL7, BSPRY, SLC17A9, TEX14, NR6A1, RELL1, PHLDB2, ITSN1, LGR4, CYTH3, MAP7, PLXNA1, HEG1, LANCL2, MCF2L2, LOXL3, DKKL1, ITM2C, KALRN, AJUBA, MAFF, ESR2, EXTL2, FAM216A, ERRFI1, MOXD1, ABCD2, GPR63, EPB41L2, TRPV3, SOBP, ARMCX2, HMGN2, MLLT3, CLIP2, SLC9C1, HIP1, CRPPA, TPST1, EML6, STOM, SLC14A1, ABCG1, CLIC5, GLRX, PLK2, HIP1R, EPC2, GDPD1, PTPRE, CCDC171, MMP11, MYO6, FGF2, SAMD4A, CABLES1, MACC1, TANC2, GPR176, PFN2, CLTCL1, MAGED2, NLGN4Y, SYTL2, AFF2, IMPA2, RCAN1, EPN2, GEN1, TUFT1, SMAD6, ABCB1, CD80, OASL, TPM1, TAMALIN, SHISA8, BLM, SGK1, ABLIM2, LRRC34, DOCK3, PTGR1, MGST2, L3MBTL3, PMF1, PPM1J, JAM2, KIF21A
Column: MSB-15-e8339-s015.xlsx-13_5_Deregulated_genes-Unnamed_7
Caption: combined with the B‐cell GRN to derive a “gene regulatory enhancer containing network” (GREN; **[Link]**)  Dataet EV13  Click here for additional data file

Genes (38): IKZF3, FAM120B, RHOH, ZNF213, NACA, LRRFIP1, PLXNC1, CRY2, CIB1, KCNAB2, SET, CEP85L, HSPBP1, SH3BP2, ISYNA1, FOXP1, NADK, TNIP1, TEAD2, CCR7, PIK3CG, EFCAB11, KDM2B, KANK1, CASP8, HELZ2, TUBB, BTD, SNAPC2, SEPTIN9, TSC22D1, CDK14, RUNX1, ARHGAP9, HPCAL1, RCAN1, RAPGEF3, DOCK10
Column: MSB-15-e8339-s015.xlsx-13_5_Deregulated_genes-Unnamed_8
Caption: combined with the B‐cell GRN to derive a “gene regulatory enhancer containing network” (GREN; **[Link]**)  Dataet EV13  Click here for additional data file

Paper: PMC6529931
